Paper: PMC11153901
Gene lists read by software from the paper's tables and supplementary files (Rummagene). Names were converted to human gene symbols, whatever the organism studied; row order is not kept.

Column: mmc1.xlsx-Altered_by_siEros-Gene_Symbol
Genes (656): AASDHPPT ABCD3 ABCF2 ABHD10 ABLIM3 ACBD3 ACOT8 ACSL1 ACSL3 ACSL4 ACSS2 ACTA2 ACTBL2 ACTG1 ACTR1A ADAMTS13 ADGRA3 AFAP1 AFDN AGPAT5 AHCTF1 AIMP2 AK3 AKAP13 AKR1A1 AKT1 ALAD ALDH1B1 ALDH9A1 AP1B1 AP1M1 AP1S2 APEX1 APH1A API5 APLP2 APOL2 APP ARFGAP1 ARFGAP2 ARHGAP24 ARHGAP4 ARHGEF7 ARL6IP5 ARMCX1 ARPC1A ASCC3 ASPH ATAD3A ATG9A ATP1B3 ATP2B1 ATP2B4 ATP6V1H ATRIP AVL9 BAD BAG3 BAG6 BANF1 BCAP29 BCAR1 BCAT2 BCL2L13 BDH2 BID BTF3 BTF3L4 BUB3 BYSL BZW1 C11orf98 C2orf92 CACNA2D1 CAMK1 CAPG CARD6 CARD8 CASP8 CAV1 CBX1 CCDC86 CD44 CD9 CDC42BPB CDC42SE2 CDK4 CEBPZ CEMIP2 CEP120 CEP170 CERS5 CHCHD3 CHD3 CHMP2A CHMP4A CHP1 CHPF2 CHST12 CHTOP CIAO1 CLSPN CNN2 CNOT9 CNPY2 CNTNAP1 COL14A1 COL18A1 COL6A3 COMTD1 COPS5 COPZ1 COX15 COX4I1 COX5B COX7A2L COXFA4 CPSF3 CSNK2A2 CSRP1 CSTB CSTF3 CTNNA2 CTSC CTTNBP2NL CUL2 CUL5 CUX1 CXADR CYB5B CYCS CYRIB DAD1 DCAF1 DCBLD2 DCUN1D1 DDAH2 DDRGK1 DDX42 DENND10 DENND4C DERA DHRS7 DLAT DLG1 DNAJC10 DNAJC16 DNAJC17 DNAJC7 DNASE1L1 DNPEP DOCK4 DOCK6 DOCK8 DPP7 DPYSL4 ECHDC1 ECHS1 ECI2 ECPAS EDEM3 EEF1D EFHD2 EFNB1 EGFL7 EIF2AK2 EIF2B2 EIF3F EIF3G ELAVL1 ELOA EMC10 EMC2 EMC3 EME1 ENG ENO2 EPN1 EPPK1 ERAP1 ERLIN1 ESD ETF1 ETFB ETFDH EWSR1 EXOC2 EXOC6B EXOSC10 F13A1 FAF2 FAHD2A FAM171A1 FAM241A FARSB FHOD1 FKBP14 FKBP3 FKBP8 FNDC3A FOCAD FUS G3BP2 GALNT13 GATAD2B GATD1 GBA1 GBF1 GBP2 GDF15 GFM1 GGA1 GID8 GIGYF2 GIMAP1 GIPC1 GJA1 GLCE GLG1 GLO1 GLYR1 GMPPB GMPR2 GMPS GNL3 GNPAT GORASP2 GPAA1 GPD2 GPHRA GPN2 GPX4 GRHPR GSDMD GTF2E2 GTF3C3 H1-4 H2AC8 H3C12 HACD3 HBB HBZ HCCS HEATR1 HHIP HIBCH HLA-B HLA-DQA1 HMGA1 HMGA2 HMOX1 HNRNPD HNRNPDL HNRNPF HNRNPH2 HOOK3 HSBP1 HSPA12B HSPA13 HYPK IBA57 IFIT3 IFT25 IGFBP7 IQGAP2 IRF2BP2 ISG15 JCAD KAT7 KDM1A KIAA1671 KIF1B KIF5C KLC4 KPNA3 LAMB2 LAMTOR5 LARP1 LARP7 LGALS1 LLGL1 LMAN2 LMF1 LPP LRP10 LRRC32 LYPLA2 MACF1 MAGED2 MARCKSL1 MAT2B MBNL1 MCFD2 MDFIC2 METTL1 MFGE8 MFN1 MFSD8 MGAT1 MICAL1 MIMS2 MINPP1 MIPEP MPRIP MPZL1 MRFAP1 MRI1 MRPL13 MRPL2 MRPL39 MRPL40 MRPL58 MRPS23 MRPS31 MRPS7 MTCH2 MTIF2 MXRA7 MYADM MYL1 NAA16 NAA30 NAA35 NACA NAGLU NAPRT NAT10 NCBP2 NCKAP1 NCLN NCSTN NDRG1 NDUFA13 NDUFA7 NDUFS4 NDUFS6 NDUFV2 NECAP1 NEK7 NFKB1 NFU1 NHLRC2 NISCH NME3 NNMT NOL11 NOP53 NOVA1 NPTN NQO1 NRAS NRCAM NSA2 NSDHL NT5C2 NUCB2 NUDT21 NUP210L NUP93 NUP98 NUTF2 NXF1 OGFR OPA1 OR1M1 OTUD4 OXSM OXSR1 PAFAH2 PALLD PARK7 PARP1 PARVA PARVB PBDC1 PCDH11X PCID2 PCK2 PCYT1A PDCD1LG2 PDHA1 PEA15 PEBP1 PEF1 PELP1 PGLS PGM3 PI4K2A PI4KA PICALM PIN4 PIP5K1A PITPNM1 PKN1 PODXL POLDIP2 POLR2B POLR3A POR PPIE PPIL3 PPM1F PPP1R12C PPP1R18 PPP1R21 PPP2CB PPP3CB PPP4R1 PPP6R3 PPT1 PRCC PRDX3 PRKAB2 PRKAR2A PRKAR2B PRPF38A PRPSAP1 PRRC2B PRRC2C PRSS23 PSAT1 PSMA2 PSMA6 PSMB1 PSMB3 PSMD13 PSMD7 PSMD8 PSME2 PSME3 PSPC1 PTCD3 PTGES2 PTGR3 PTGS2 PTPN23 PTPRK PUM1 PURB PUS7 PVR QDPR RAB11FIP5 RAB1B RAB2B RAB34 RAB3GAP2 RAB6A RAB8B RABEP2 RALYL RAN RANBP6 RAP1A RAP2B RBM17 RBM26 RBM39 RBM8A RBPMS RCC1 RCN2 RIC8A RNF44 RO60 RPL10 RPL18 RPL21 RPL27 RPL32 RPL35 RPL36 RPRD1B RPS10 RPS15 RPS17 RPS18 RPS24 RPS25 RPS6 RPS7 RPS8 RRAGC RRM1 RRP12 RRP36 RSL1D1 RSU1 RTCA RTRAF SACM1L SAFB2 SAMD9L SAR1A SARS2 SART1 SCAMP3 SCCPDH SCPEP1 SCRIB SCRN1 SDCBP SDF2L1 SDF4 SEC11A SEC14L2 SEC16A SEL1L3 SELENOS SEPTIN7 SEPTIN8 SERPINI2 SETD3 SETMAR SETSIP SF1 SF3B4 SF3B5 SFXN1 SH3BGRL3 SH3D19 SH3GL1 SHC1 SHFL SHROOM2 SIL1 SKIC2 SKP1 SLC12A5 SLC12A7 SLC1A1 SLC1A4 SLC25A32 SLC27A4 SLC30A6 SLC44A1 SLC9A6 SLTM SNAPIN SNCA SNCG SNRPA1 SNRPG SNX2 SNX27 SNX3 SNX9 SOAT1 SP100 SPAG7 SPARC SPART SPCS1 SPCS2 SPR SRA1 SRI SRP68 SRPRB SRSF2 SSH3 SSR4 STBD1 STIM1 STRIP1 STT3B STX12 STX5 STX6 STX7 SULT1A3 SUMF1 TAMM41 TAP1 TBC1D15 TBCD TBK1 TCERG1 TCF25 TERF2IP TEX15 TFCP2 TFG TFRC THADA THOC2 THOC6 TIMM50 TIMP2 TINAGL1 TMBIM1 TMEM123 TMEM165 TMEM179B TMEM256 TMEM259 TMPPE TMUB1 TMX4 TNFRSF10A TPM3 TPM4 TPMT TPT1 TRIM21 TRIM22 TRIM3 TRIM4 TRIM5 TRIO TSC22D4 TSLIG3A TSPO TTLL12 TWF1 TXN TXNDC12 U2SURP UACA UBAP1 UBE2K UBE2L3 UBE2V1 UBQLN1 UBXN6 UCHL3 UFL1 UGCG UQCRB URB1 USP10 USP9Y UTS2 UXS1 VAMP2 VAPA VCP VPS11 VPS35 VPS4B VRK1 VRK2 WASHC3 WDR36 WDR46 WDR5 WWTR1 XPNPEP1 XTBD1 YES1 YKT6 YTHDF1 YWHAG ZMPSTE24 ZMYM3 ZNF598

Column: mmc1.xlsx-Altered_by_siRac1-Gene_Symbol
Genes (618): AASDHPPT ABCD3 ABCF2 ABHD10 ABHD11 ABLIM3 ACAD9 ACBD3 ACOT8 ACSL3 ACSL4 ACSS2 ACTA2 ACTG1 ACTR1A ACTR1B ADGRD1 ADH5 ADSL AFG3L2 AGFG1 AHCTF1 AHCYL2 AIMP2 AK3 AKR1A1 AKTIP ALAD ALDH1B1 ALDH9A1 ALG3 ALG5 AMDHD2 AP1B1 AP1M1 APEX1 API5 APLP2 APOL2 AQR ARFGAP1 ARHGAP1 ARHGEF15 ARL6IP5 ARMC6 ARPC1A ARPC5 ARPC5L ASCC3 ASPH ASPSCR1 ATAD3A ATP1B3 ATP2B1 ATP2B4 ATP2C1 ATP6V0C ATP6V1C1 ATP6V1H ATXN2 AVEN BAD BAG3 BAG6 BANF1 BCAR1 BCAT2 BCL2L13 BCLAF1 BDH2 BID BIN1 BOP1 BTF3 BTF3L4 BUB3 BZW1 CAPG CARD6 CAV1 CBFB CBR1 CBX1 CBX5 CD44 CD9 CDC42BPB CDH2 CEP120 CEP170 CEP170B CHCHD3 CHD3 CHD4 CHP1 CHPF2 CHTOP CLN8 CLNS1A CLPB CNN2 CNPY2 CNTNAP1 COG2 COL18A1 COPS2 COPS5 COPZ1 COX4I1 COX5B CSRP1 CSTB CTNNA2 CTR9 CTSC CTTNBP2NL CUL1 CUL2 CUL5 CXADR CXCR5 CYB5B CYCS CYFIP2 CYP51A1 CYRIB DDAH2 DDRGK1 DENND3 DERA DGKA DLAT DLG1 DNAJC10 DNAJC3 DNASE1L1 DOCK4 DOCK6 DOCK8 DPP7 DPYSL4 DYNC1I2 ECHS1 ECI2 ECPAS EDEM3 EEF1E1 EFCAB3 EFHD2 EGFL7 EIF2AK2 EIF3F EIF3G EIF3J ELAVL1 ELOA EMC2 EMC3 EMC7 EMC8 EML1 ENG EOGT EPB41 EPB41L5 EPHB2 EPN1 EPPK1 ERAP1 ERC1 ERCC1 ERLIN1 ESD ESPN ETF1 ETFB EWSR1 EXOSC8 FAF2 FAM162A FARSB FDPS FDX1 FHL1 FKBP3 FKBP8 FLOT2 FNDC3A FOXO1 FTL FURIN FUS FYN G3BP2 GALNT13 GALNT7 GBA1 GBF1 GDF15 GET3 GFM1 GIGYF2 GIMAP1 GIMAP4 GIPC1 GJA1 GLCE GLG1 GLOD4 GMPPB GMPR2 GMPS GNA13 GNL3 GORASP2 GOT1 GPD2 GPS1 GREB1L GRHPR GRSF1 GTF2F1 GTF3C1 GTPBP4 H1-4 H2AC8 H3C12 HACD3 HADH HARS2 HBA2 HBS1L HEATR1 HERC1 HERC4 HEXA HHIP HIBCH HINT1 HIP1R HMGA1 HMGA2 HNRNPD HNRNPDL HNRNPF HNRNPH2 HNRNPUL1 HOOK3 HPCAL1 HS1BP3 HSBP1 HTRA1 IDH3G IFIT3 IFIT5 IMPDH1 IRF2BP2 ISG15 ITIH2 JPT2 KGD4 KIF5C KLC4 KLHL7 KPNA3 LAMA5 LAMP2 LARP1 LARP7 LDLR LEMD2 LGALS1 LLGL1 LMAN2 LPP LRRC32 LUC7L MAGED2 MAN2B1 MAN2B2 MAP7D1 MAPK7 MARCKSL1 MARK3 MAT2B MCFD2 MECR METAP1 MFGE8 MIA3 MICAL1 MIPEP MMP1 MMUT MPHOSPH10 MPRIP MRE11 MRPL1 MRPL4 MRPS27 MRPS31 MTAP MTCH2 MTIF2 MXRA7 MYADM MYL1 NAA16 NAA35 NACA NAGLU NAT10 NCKAP1 NDRG1 NDUFA13 NDUFB4 NDUFS6 NDUFS8 NDUFV2 NEURL1B NFS1 NFU1 NHLRC2 NIF3L1 NIPSNAP3A NMT1 NNMT NOL6 NQO1 NRAS NRCAM NSA2 NSDHL NUCB2 NUDT21 NUP205 NUP93 NUP98 NUTF2 NXF1 OCIAD1 OPA1 OSBPL8 OTOG OXSR1 PAK4 PALLD PALMD PARK7 PARP1 PARVA PAXIP1 PCK2 PCYT1A PDCD1LG2 PDCD5 PDHA1 PDS5B PEA15 PEBP1 PELP1 PEX13 PFAS PFDN2 PGLS PGM3 PHF6 PI4K2A PI4KA PICALM PIK3R4 PIR PIWIL2 PKN1 PLRG1 PMM2 PODXL POLDIP3 POLR2B POLR3A POR PPIC PPIL3 PPM1F PPP1R12C PPP1R18 PPP1R9A PPP2CB PPP3CA PPP3CB PPT1 PRDX3 PRKAR2A PRKAR2B PRPF31 PRPF38A PRRC2A PRRC2C PSAT1 PSMA2 PSMA6 PSMB1 PSMB3 PSMB6 PSMD13 PSMD7 PSMD8 PSME2 PSME3 PSPC1 PTGES2 PTGS2 PTPN23 PTRH1 PUS7 PVALEF PVR QDPR RAB11FIP5 RAB18 RAB1B RAB22A RAB3GAP2 RAB6A RABL6 RAD23B RALB RALGAPB RAN RAP1GDS1 RAPGEF2 RBBP4 RBM26 RBM39 RBM44 RBM8A RCC1 RCN2 RELA REPS1 RFTN1 RIC8A RIOX2 RO60 RPF2 RPL10 RPL18 RPL21 RPL27 RPL32 RPL35 RPL36 RPS10 RPS15 RPS17 RPS18 RPS24 RPS25 RPS6 RPS7 RPS8 RRAGC RRP12 RSL1D1 RSU1 RTCA RTRAF SACM1L SAFB SAFB2 SAMD9L SAR1A SART1 SCAMP3 SCARF1 SCPEP1 SCRIB SCRN1 SDCBP SDF2L1 SDF4 SEC11A SEC14L2 SEC16A SEC24A SEH1L SELENOS SEPTIN7 SEPTIN8 SETSIP SF1 SF3B4 SFXN1 SH3BGRL3 SH3GL1 SHC1 SIRAL1 SKIC2 SKIC8 SKP1 SLC27A4 SLTM SMARCC2 SMCP SMU1 SNCA SNCG SNRPA SNRPA1 SNRPG SNX1 SNX2 SNX3 SNX9 SP100 SPAG7 SPARC SPART SPCS2 SPR SPTBN2 SRI SRP68 SRPRB SRSF2 SSR4 SSU72 ST3GAL3 STAU1 STBD1 STIM1 STK26 STRIP1 STRN4 STT3B STX12 STX5 STX7 SUCLG1 SUPT5H SYDE2 SYMPK TAF15 TAP1 TBC1D15 TBC1D5 TBK1 TCF25 TECR TERT TFCP2 TFG TFRC TIMM50 TIMP2 TINAGL1 TM9SF2 TMED7 TMEM165 TMEM214 TMEM256 TMPPE TMX1 TNS2 TNS3 TOP1 TPM3 TPM4 TPMT TPT1 TRA2B TRADD TRIM16 TRIM4 TRIM47 TRIM5 TRIO TRIOBP TSLIG3A TST TTLL12 TWF1 TXN TXNDC12 U2SURP UBA6 UBAP1 UBE2K UBE2L3 UBE2V1 UBQLN1 UCHL3 UCHL5 UFL1 UMPS UQCRB USP9X VAMP2 VAPA VAPB VPS29 VPS33A VPS4B WASHC1 WBP2 WDFY3 WDR12 WFDC9 XPNPEP1 XRN2 XTBD1 YES1 YIPF6 YKT6 YTHDF3 YWHAG ZFR ZMPSTE24

Column: mmc1.xlsx-Shared_down-Gene_Symbol
Genes (76): AASDHPPT ABLIM3 ACOT8 ACSS2 ACTG1 AHCTF1 ALAD ARFGAP1 BAD BDH2 CARD6 CDC42BPB CEP120 CHD3 CHPF2 CTTNBP2NL CUL5 CXADR DERA DOCK8 EDEM3 EGFL7 ELOA GALNT13 GMPPB GMPR2 HIBCH IFIT3 IRF2BP2 KLC4 LARP7 LLGL1 LRRC32 MFGE8 MICAL1 MIPEP MTIF2 NAA16 NAA35 NDUFS6 NFU1 NHLRC2 NSA2 PDCD1LG2 PI4K2A PI4KA POLR3A PPIL3 PPP3CB PRPF38A PTGS2 PUS7 RBM26 SAMD9L SEC14L2 SELENOS SEPTIN8 SLTM SNRPG SPAG7 STBD1 STRIP1 STX5 TBC1D15 TCF25 TFCP2 TIMP2 TINAGL1 TMEM256 TMPPE TPMT TRIM4 TRIM5 TTLL12 UBAP1 XTBD1

Column: mmc1.xlsx-Shared_up-Gene_Symbol
Genes (313): ABCD3 ABCF2 ABHD10 ACBD3 ACSL3 ACSL4 ACTA2 ACTR1A AIMP2 AK3 AKR1A1 ALDH1B1 ALDH9A1 AP1B1 AP1M1 APEX1 API5 APLP2 APOL2 ARL6IP5 ARPC1A ASCC3 ASPH ATAD3A ATP1B3 ATP2B1 ATP2B4 ATP6V1H BAG3 BAG6 BANF1 BCAR1 BCAT2 BCL2L13 BID BTF3 BTF3L4 BUB3 BZW1 CAPG CAV1 CBX1 CD44 CD9 CEP170 CHCHD3 CHP1 CHTOP CNN2 CNPY2 CNTNAP1 COL18A1 COPS5 COPZ1 COX4I1 COX5B CSRP1 CSTB CTNNA2 CTSC CUL2 CYB5B CYCS CYRIB DDAH2 DDRGK1 DLAT DLG1 DNAJC10 DNASE1L1 DOCK4 DOCK6 DPP7 DPYSL4 ECHS1 ECI2 ECPAS EFHD2 EIF2AK2 EIF3F EIF3G ELAVL1 EMC2 EMC3 ENG EPN1 EPPK1 ERAP1 ERLIN1 ESD ETF1 ETFB EWSR1 FAF2 FARSB FKBP3 FKBP8 FNDC3A FUS G3BP2 GBA1 GBF1 GDF15 GIGYF2 GIMAP1 GIPC1 GJA1 GLCE GLG1 GMPS GNL3 GORASP2 GPD2 GRHPR H1-4 H2AC8 H3C12 HACD3 HEATR1 HHIP HMGA1 HMGA2 HNRNPD HNRNPDL HNRNPF HNRNPH2 HOOK3 HSBP1 ISG15 KIF5C KPNA3 LARP1 LGALS1 LMAN2 LPP MAGED2 MARCKSL1 MAT2B MCFD2 MPRIP MRPS31 MTCH2 MXRA7 MYADM MYL1 NACA NAGLU NAT10 NCKAP1 NDRG1 NDUFA13 NDUFV2 NNMT NQO1 NRAS NRCAM NSDHL NUCB2 NUDT21 NUP93 NUP98 NUTF2 NXF1 OPA1 OXSR1 PALLD PARK7 PARP1 PARVA PCK2 PCYT1A PDHA1 PEA15 PEBP1 PELP1 PGLS PGM3 PICALM PKN1 PODXL POLR2B POR PPM1F PPP1R12C PPP1R18 PPP2CB PPT1 PRDX3 PRKAR2A PRKAR2B PRRC2C PSAT1 PSMA2 PSMA6 PSMB1 PSMB3 PSMD13 PSMD7 PSMD8 PSME2 PSME3 PSPC1 PTGES2 PTPN23 PVR QDPR RAB11FIP5 RAB1B RAB3GAP2 RAB6A RAN RBM39 RBM8A RCC1 RCN2 RIC8A RO60 RPL10 RPL18 RPL21 RPL27 RPL32 RPL35 RPL36 RPS10 RPS15 RPS17 RPS18 RPS24 RPS25 RPS6 RPS7 RPS8 RRAGC RRP12 RSL1D1 RSU1 RTCA RTRAF SACM1L SAFB2 SAR1A SART1 SCAMP3 SCPEP1 SCRIB SCRN1 SDCBP SDF2L1 SDF4 SEC11A SEC16A SEPTIN7 SETSIP SF1 SF3B4 SFXN1 SH3BGRL3 SH3GL1 SHC1 SKIC2 SKP1 SLC27A4 SNCA SNCG SNRPA1 SNX2 SNX3 SNX9 SP100 SPARC SPART SPCS2 SPR SRI SRP68 SRPRB SRSF2 SSR4 STIM1 STT3B STX12 STX7 TAP1 TBK1 TFG TFRC TIMM50 TMEM165 TPM3 TPM4 TPT1 TRIO TSLIG3A TWF1 TXN TXNDC12 U2SURP UBE2K UBE2L3 UBE2V1 UBQLN1 UCHL3 UFL1 UQCRB VAMP2 VAPA VPS4B XPNPEP1 YES1 YKT6 YWHAG ZMPSTE24

Column: mmc1.xlsx-Down_by_Eros_si_only-Gene_Symbol
Genes (266): ACSL1 ACTBL2 ADAMTS13 ADGRA3 AFAP1 AFDN AGPAT5 AKAP13 AKT1 AP1S2 APH1A ARFGAP2 ARHGAP24 ARHGAP4 ARHGEF7 ARMCX1 ATG9A ATRIP AVL9 BCAP29 BYSL C11orf98 C2orf92 CACNA2D1 CAMK1 CARD8 CASP8 CCDC86 CDC42SE2 CDK4 CEBPZ CEMIP2 CERS5 CHMP2A CHMP4A CHST12 CIAO1 CLSPN CNOT9 COL14A1 COL6A3 COMTD1 COX15 COX7A2L COXFA4 CPSF3 CSNK2A2 CSTF3 CUX1 DAD1 DCAF1 DCBLD2 DCUN1D1 DDX42 DENND10 DENND4C DHRS7 DNAJC16 DNAJC17 DNAJC7 DNPEP ECHDC1 EEF1D EFNB1 EIF2B2 EMC10 EME1 ENO2 ETFDH EXOC2 EXOC6B EXOSC10 F13A1 FAHD2A FAM171A1 FAM241A FHOD1 FKBP14 FOCAD GATAD2B GATD1 GBP2 GGA1 GID8 GLO1 GLYR1 GNPAT GPAA1 GPHRA GPN2 GPX4 GSDMD GTF2E2 GTF3C3 HBB HBZ HCCS HLA-B HLA-DQA1 HMOX1 HSPA12B HSPA13 HYPK IBA57 IFT25 IGFBP7 IQGAP2 JCAD KAT7 KDM1A KIAA1671 KIF1B LAMB2 LAMTOR5 LMF1 LRP10 LYPLA2 MACF1 MBNL1 MDFIC2 METTL1 MFN1 MFSD8 MGAT1 MIMS2 MINPP1 MPZL1 MRFAP1 MRI1 MRPL13 MRPL2 MRPL39 MRPL40 MRPL58 MRPS23 MRPS7 NAA30 NAPRT NCBP2 NCLN NCSTN NDUFA7 NDUFS4 NECAP1 NEK7 NFKB1 NISCH NME3 NOL11 NOP53 NOVA1 NPTN NT5C2 NUP210L OGFR OR1M1 OTUD4 OXSM PAFAH2 PARVB PBDC1 PCDH11X PCID2 PEF1 PIN4 PIP5K1A PITPNM1 POLDIP2 PPIE PPP1R21 PPP4R1 PPP6R3 PRCC PRKAB2 PRPSAP1 PRRC2B PRSS23 PTCD3 PTGR3 PTPRK PUM1 PURB RAB2B RAB34 RAB8B RABEP2 RALYL RANBP6 RAP1A RAP2B RBM17 RBPMS RNF44 RPRD1B RRM1 RRP36 SARS2 SCCPDH SEL1L3 SERPINI2 SETD3 SETMAR SF3B5 SH3D19 SHFL SHROOM2 SIL1 SLC12A5 SLC12A7 SLC1A1 SLC1A4 SLC25A32 SLC30A6 SLC44A1 SLC9A6 SNAPIN SNX27 SOAT1 SPCS1 SRA1 SSH3 STX6 SULT1A3 SUMF1 TAMM41 TBCD TCERG1 TERF2IP TEX15 THADA THOC2 THOC6 TMBIM1 TMEM123 TMEM179B TMEM259 TMUB1 TMX4 TNFRSF10A TPM4 TRIM21 TRIM22 TRIM3 TSC22D4 TSPO UACA UBXN6 UGCG URB1 USP10 USP9Y UTS2 UXS1 VCP VPS11 VPS35 VRK1 VRK2 WASHC3 WDR36 WDR46 WDR5 WWTR1 YTHDF1 ZMYM3 ZNF598

Column: mmc1.xlsx-Down_by_Rac1_si_only-Gene_Symbol
Genes (105): ABHD11 ADGRD1 AHCYL2 AKTIP ALG3 AMDHD2 AQR ARHGEF15 ARMC6 ASPSCR1 ATP6V1C1 AVEN CBFB CBX5 CEP170B CLN8 CLPB COG2 CTR9 CXCR5 CYFIP2 CYP51A1 DENND3 DYNC1I2 EFCAB3 EMC7 EMC8 EML1 EPB41 EPB41L5 ERCC1 ESPN EXOSC8 FDX1 FHL1 FOXO1 FURIN GIMAP4 GREB1L GTF3C1 HARS2 HERC1 HEXA HS1BP3 IFIT5 IMPDH1 KLHL7 LAMA5 LDLR LUC7L MAPK7 MARK3 MECR METAP1 MMUT MRE11 NEURL1B NFS1 NIF3L1 NIPSNAP3A NMT1 OTOG PAK4 PAXIP1 PDS5B PEX13 PHF6 PIK3R4 PIWIL2 PLRG1 PMM2 PPP1R9A PPP3CA PTRH1 PVALEF RAB22A RABL6 RALGAPB RAPGEF2 RBM44 REPS1 RIOX2 SCARF1 SEC24A SIRAL1 SMCP SSU72 ST3GAL3 STK26 STRN4 SYDE2 SYMPK TBC1D5 TERT TMX1 TNS2 TNS3 TRADD TRIM16 TRIM47 WASHC1 WBP2 WDFY3 WFDC9 YIPF6

Column: mmc1.xlsx-Up_by_Rac1_si_only-Gene_Symbol
Genes (122): ACAD9 ACTR1B ADH5 ADSL AFG3L2 AGFG1 ALG5 ARHGAP1 ARPC5 ARPC5L ATP2C1 ATP6V0C ATXN2 BCLAF1 BIN1 BOP1 CBR1 CDH2 CHD4 CLNS1A COPS2 CUL1 DGKA DNAJC3 EEF1E1 EIF3J EOGT EPHB2 ERC1 FAM162A FDPS FLOT2 FTL FYN GALNT7 GET3 GLOD4 GNA13 GOT1 GPS1 GRSF1 GTF2F1 GTPBP4 HADH HBS1L HERC4 HINT1 HIP1R HNRNPUL1 HPCAL1 HTRA1 IDH3G ITIH2 JPT2 KGD4 LAMP2 LEMD2 MAN2B1 MAN2B2 MAP7D1 MIA3 MMP1 MPHOSPH10 MRPL1 MRPL4 MRPS27 MTAP NDUFB4 NDUFS8 NOL6 NUP205 OCIAD1 OSBPL8 PALMD PDCD5 PFAS PFDN2 PIR POLDIP3 PPIC PRPF31 PRRC2A PSMB6 RAB18 RAD23B RALB RAP1GDS1 RBBP4 RELA RFTN1 RPF2 SAFB SEH1L SKIC8 SMARCC2 SMU1 SNRPA SNX1 SPTBN2 STAU1 SUCLG1 SUPT5H TAF15 TECR TM9SF2 TMED7 TMEM214 TOP1 TRA2B TRIOBP TST UBA6 UCHL5 UMPS USP9X VAPB VPS29 VPS33A WDR12 XRN2 YTHDF3 ZFR

Column: mmc3.xlsx-Protein_biosynth_trafficking-Proteins
Genes (77): ACBD3 AP1B1 AP1M1 ARFGAP1 ASCC3 BAG6 BTF3 CAV1 CHP1 COPS5 EGFL7 EIF3F EIF3G ELAVL1 EMC2 EMC3 ERAP1 ERLIN1 FAF2 FKBP8 FNDC3A GALNT13 GBA1 GBF1 GLG1 GMPPB GORASP2 ISG15 LMAN2 MCFD2 MFGE8 NAA35 NACA NHLRC2 NUTF2 PELP1 PGM3 PPIL3 PSMD8 PTPN23 RPL35 RPS10 RPS17 RPS18 RPS24 RPS25 RPS6 RPS7 RPS8 SCAMP3 SDCBP SEC11A SEC16A SH3GL1 SNCA SNCG SNX9 SPCS2 SRP68 SRPRB STBD1 STT3B STX5 STX7 TAP1 TFG TINAGL1 TMEM165 TMEM256 TPM3 UBAP1 UBE2K UFL1 VAMP2 VAPA VPS4B YES1

Column: mmc3.xlsx-Cytoskeleton_organization-Proteins
Genes (65): ABLIM3 ACTA2 ACTG1 ACTR1A ARPC1A BCAR1 BUB3 CD44 CDC42BPB CEP120 CEP170 CHD3 CHP1 CNN2 CNPY2 CNTNAP1 COL18A1 CSRP1 CTNNA2 CTTNBP2NL DPYSL4 ENG EPPK1 FKBP8 GIPC1 GJA1 HNRNPD HOOK3 HSBP1 KIF5C KLC4 LLGL1 LPP MARCKSL1 MICAL1 MPRIP MXRA7 MYADM MYL1 NAT10 NCKAP1 NRCAM NUP93 PALLD PARVA PODXL PPP1R18 PVR RAB1B RAB3GAP2 RAN RBM39 RCC1 SCRIB SEPTIN7 SEPTIN8 SNX9 SPART SSR4 STRIP1 TPM3 TPM4 TPT1 TTLL12 TWF1

Column: mmc3.xlsx-Redox_activity-Proteins
Genes (49): ACSL4 AHCTF1 AKR1A1 ALDH1B1 ALDH9A1 AP1M1 APEX1 ASPH BDH2 CAV1 COX4I1 COX5B CSTB CUL2 CUL5 CYB5B CYCS DDAH2 DNAJC10 ELOA ENG ETFB GMPR2 GRHPR MARCKSL1 MICAL1 NDUFS6 NDUFV2 NFU1 NNMT NQO1 NSDHL OPA1 PARK7 PARP1 POR PRDX3 PRRC2C PTGES2 PTGS2 QDPR SELENOS SH3BGRL3 SHC1 SPR TXN TXNDC12 UQCRB YKT6

Column: mmc3.xlsx-Calcium_signaling-Proteins
Genes (29): APEX1 ASPH ATP2B1 ATP2B4 CAPG CD44 CHP1 CNN2 DLG1 EFHD2 FKBP8 NUCB2 OPA1 PPP3CB RCN2 SCRN1 SDF4 SEC16A SETSIP SNCA SNCG SPARC SRI STIM1 TMEM165 TPM3 TPM4 TPT1 TSLIG3A

Column: mmc3.xlsx-Posttranslational_Phosphorylati-Proteins
Genes (21): APLP2 CDC42BPB CTSC DNAJC10 ESD GALNT13 GDF15 GIGYF2 NQO1 OXSR1 PEA15 PEBP1 PKN1 PPP1R12C PPP2CB PPP3CB PSAT1 SCPEP1 SRSF2 TBK1 YWHAG

Column: mmc3.xlsx-GTPase_activity-Proteins
Genes (37): AK3 ARFGAP1 CHP1 CYRIB DOCK4 DOCK6 DOCK8 ETF1 G3BP2 GFM1 GIMAP1 GMPPB GMPS HACD3 KPNA3 LLGL1 MTIF2 NRAS NUCB2 PCK2 PTPN23 RAB1B RAB3GAP2 RAB6A RAN RCC1 RIC8A RRAGC RSU1 SAR1A SCRIB SEPTIN7 SEPTIN8 SHC1 SNX9 TBC1D15 TRIO

Column: mmc3.xlsx-Mitochondrial_bioenergetics-Proteins
Genes (38): ABHD10 ACSL4 AK3 ALDH1B1 ATAD3A BAD BCAT2 BDH2 CHCHD3 COX4I1 COX5B CXADR CYB5B CYCS CYRIB DLAT ECHS1 ETFB GPD2 HIBCH MIPEP MRPS31 MTCH2 MTIF2 NAA16 NAA35 NDUFS6 NFU1 OPA1 PCK2 PDHA1 PPP2CB PRDX3 SAMD9L SFXN1 TFRC TIMM50 UQCRB

Column: mmc3.xlsx-Lipid_metabolism-Proteins
Genes (20): ABCD3 ABHD10 ACOT8 ACSL3 ACSL4 ACSS2 AHCTF1 AIMP2 APOL2 ATP6V1H CAV1 ECI2 HACD3 MTCH2 NAGLU NSDHL PCYT1A PPT1 SEC14L2 SLC27A4

Column: mmc3.xlsx-Apoptosis-Proteins
Genes (49): AIMP2 API5 ARL6IP5 BAD BAG3 BCL2L13 BDH2 BID CARD6 CD44 COPS5 COX4I1 CUL2 CUL5 CYCS DDAH2 DNAJC10 EFHD2 EIF2AK2 FKBP8 HHIP HMGA2 IFIT3 LARP1 LGALS1 LLGL1 MICAL1 MTCH2 NAA16 NAA35 NACA NDRG1 NDUFA13 PARK7 PDCD1LG2 PEA15 PPM1F PPT1 RBM8A RPL10 RSL1D1 SHC1 SKIC2 SLC27A4 SLTM SP100 TCF25 TIMM50 TPT1

Column: mmc3.xlsx-Immune_response-Proteins
Genes (39): ACTG1 AHCTF1 APOL2 BAD BANF1 BCAR1 BID CD44 CD9 CXADR CYRIB DOCK8 FKBP3 G3BP2 GALNT13 GBA1 IFIT3 IRF2BP2 ISG15 LGALS1 LRRC32 NAGLU NDRG1 NQO1 OXSR1 PARK7 PDCD1LG2 POLR3A PSPC1 RAB3GAP2 RO60 SELENOS SEPTIN7 SNX9 TRIM5 TTLL12 UBE2K VAMP2 YES1

Column: mmc3.xlsx-Protein_degradation-Proteins
Genes (29): CUL2 CUL5 DDRGK1 DPP7 ECPAS EDEM3 ERLIN1 FAF2 GNL3 PSMA2 PSMA6 PSMB1 PSMB3 PSMD13 PSMD7 PSME2 PSME3 SART1 SELENOS SKP1 STT3B STX12 TCF25 TRIM4 TRIM5 UBE2L3 UBE2V1 UBQLN1 UCHL3

Column: mmc3.xlsx-Nucleotide_regulation-Proteins
Genes (39): BZW1 DERA DNASE1L1 ELOA EWSR1 FUS H1-4 H2AC8 H3C12 HEATR1 HMGA1 HNRNPDL HNRNPF HNRNPH2 LARP7 MAGED2 NSA2 NUDT21 NUP98 NXF1 POLR2B PRPF38A PUS7 RBM26 RPL18 RPL21 RPL27 RPL32 RPL36 RPS15 RRP12 RTCA RTRAF SAFB2 SF3B4 SNRPG SPAG7 TFCP2 U2SURP

Column: mmc3.xlsx-Unknown_or_other_functions-Proteins
Genes (16): AASDHPPT ABCF2 ALAD ATP1B3 BTF3L4 CHTOP CSTB MAT2B PRRC2C STBD1 TIMP2 TMPPE TPMT XPNPEP1 XTBD1 ZMPSTE24

Column: mmc4.xlsx-PP_interaction_data-Unnamed_1
Genes (15): AP1B1 APBB3 CAPN13 FBXL5 GPC1 GTF2E2 PFN2 PSMB2 PSMB4 PSMB9 PSMD1 RRS1 SFPQ TMEM200A VPS13A

Column: mmc4.xlsx-Phosphatases-Unnamed_1
Genes (13): BDP1 CDC25A DUSP22 PDP1 PDP2 PTEN PTP4A3 PTPN2 PTPN3 PTPRA PTPRE PTPRH PTPRO

Column: mmc4.xlsx-Kinome_data-Unnamed_1
Genes (15): ACVRL1 BUB1 CDK11B CDK19 EPHB2 FLT4 LRRK2 MAP2K5 NTRK1 PAK5 PDK3 PDK4 PIM3 PTK2 VRK2

Column: mmc5.xlsx-Redox_activity-Proteins
Genes (26): CAV1 COX4I1 CUL2 CUL5 CYCS CYRIB DDAH2 ENG ETFB GBF1 GMPR2 MARCKSL1 MICAL1 NDUFA13 NDUFS6 NQO1 OPA1 PARK7 PARP1 POR PRDX3 QDPR SELENOS TXN TXNDC12 YKT6

Column: mmc5.xlsx-Cytoskeleton_organization-Proteins
Genes (15): BUB3 CD44 CHP1 ENG GIPC1 HNRNPD KIF5C MARCKSL1 MICAL1 MYADM NAT10 NUP93 PARVA SCRIB TPT1

Column: mmc5.xlsx-Calcium_signaling-Proteins
Genes (6): ATP2B4 CHP1 FKBP8 OPA1 SNCA TPT1

Column: mmc5.xlsx-Immune_response-Proteins
Genes (5): BANF1 EIF2AK2 NQO1 SART1 SCRIB

Column: mmc5.xlsx-Posttranslational_Phosphoryl-Proteins
Genes (8): CTSC DNAJC10 EIF2AK2 PICALM PKN1 PPP2CB SACM1L YWHAG

Column: mmc5.xlsx-Protein_degradation-Proteins
Genes (12): BAG6 CUL2 CUL5 DDRGK1 GNL3 PSME2 PSME3 SELENOS SKP1 STT3B STX12 UBE2V1

Column: mmc5.xlsx-Nucleotide_regulation-Proteins
Genes (24): BANF1 CHTOP EIF3G ELAVL1 FUS HEATR1 LARP1 NUP98 NXF1 RPL18 RPL21 RPL27 RPL32 RPL36 RPS10 RPS15 RPS17 RPS25 RPS6 RPS8 RRP12 RTRAF SART1 TPT1

Column: mmc5.xlsx-Protein_biosynth_trafficking-Proteins
Genes (26): AASDHPPT ATP1B3 BTF3 COPS5 EIF3F ERLIN1 GBA1 GBF1 GORASP2 ISG15 NACA NUTF2 PELP1 RPL21 RPL35 RPS24 RPS25 RPS7 SDF2L1 SEC16A SNCA STT3B UBE2K UBE2L3 UFL1 VPS4B

Column: mmc5.xlsx-GTPase_activity-Proteins
Genes (10): CHP1 CYRIB ETF1 GBF1 MARCKSL1 OPA1 RRAGC SAR1A SCRIB TRIO

Column: mmc5.xlsx-Apoptosis-Proteins
Genes (15): ARL6IP5 BCL2L13 BID CD44 COPS5 COX4I1 CUL5 CYCS FKBP8 PARK7 PPM1F RBM8A RPL10 SP100 TPT1

Column: mmc5.xlsx-Mitochondrial_bioenergetics-Proteins
Genes (12): ACSL4 COX4I1 COX5B CYB5B CYCS DLAT ETFB GPD2 OPA1 PDHA1 PRDX3 UQCRB

Column: mmc5.xlsx-Lipid_metabolism-Proteins
Genes (5): ACSL3 ACSL4 AIMP2 CAV1 NAGLU

Column: mmc6.pdf-1-Gene
Genes (29): AASDHPPT ACSL3 ACSL4 BUB3 CAV1 COX5B CUL2 CUL5 CYB5B CYCS CYRIB ENG GMPR2 MARCKSL1 MICAL1 NDUFS6 NFU1 NQO1 OPA1 PARK7 PRDX3 SACM1L SELENOS SNCA TFRC TPMT TRIO TXN TXNDC12
